Paper: PMC8795750
Gene lists read by software from the paper's tables and supplementary files (Rummagene). Names were converted to human gene symbols, whatever the organism studied; row order is not kept.

Column: 41420_2022_831_MOESM1_ESM.xlsx-Supplementary_file_3-Unnamed_1
Caption: Supplementary table2-gene signatures
Genes (326): CCL14 PPARG IL17B IL2 CCL1 IL36A TNFSF4 TIPE1 OAS2 IL6R ILK RETNLB TNFSF12 HLA-DQB1 IFIT3 NOCT TGFB1 HMOX1 HLA-E IL36R TPO TNFRSF11A IFNA6 CCL15 CCR3 IFNA7 HLA-G CCR10 HLA-DQA1 CCL7 IL24 TNFSF13B TNFSF9 HACL2 BMP7 IL23A TNF TNFSF10 TNFSF15 TNFRSF8 CCR8 IL20 IL19 CD276 IL15 IL1RAPL1 HLA-DMB CXCL3 CCL8 BMP4 CSF2RA IL22RA1 CSF1 BMP6 IFNA5 CCL27 IL18RAP TNFRSF12A EPO CXCL1 TNFRSF9 ILKAP HLA-DMA TIPE2 HLA-DRA TNFRSF14 CD14 HLA-DOA TNFRSF10D IL12RB1 HLA-DPB1 BMPR2 ILF3 IL33R TNFRSF18 TNFAIP8 IL18 CSF3 HLA-C CSF2 CCL17 IL1R2 CCL20 IL17RD PTGES IL10RB IFNL2 TNFAIP2 IFNE TNFSF14 ISG15 ILDR1 IL1R1 IL17A IFNLR1 CCL5 BMP3 IL2RA CXCL5 TNFAIP6 CCL11 HLA-DPA1 IL22 BMP15 BLNK CSF2RB XCL1 TBX21 IL20RB PLAT CCRL2 CXCL10 GNLY TNFSF12-TNFSF13 CCR6 TNFRSF21 CCR9 IL12A HFE HLA-DQA2 TNFRSF10B NOX1 IFNA10 CXCL16 CCL3 CCL16 IL36G CXCL8 TNFRSF10A CX3CL1 TNFRSF13C CCL13 ILDR2 MMP7 CX3CR1 TIRAP IL27RA IL12B B2M TNFRSF10C TAP1 BMP5 PLAUR HLA-B IL1B IL21R CSF3R BST2 IL21 CCR2 CXCR4 CCR7 TGFB2 IL5 IL4R IL17RE IL7 CXCL2 CXCR2 GZMB IFNK PLA2G2D IL13RA2 IL4 PLA2G2A IL26 CCL3L1 BMPR1B TGFBR1 TNFSF18 PRF1 IL6 IL6ST CCR5 OAS1 CCL28 IL10RA MX1 TGFB1I1 TGFBI IL17RC IFNB1 IL12RB2 IL36RN IL38 CCL19 BMP2 TNFRSF4 CCR1 CCL22 CCL24 IFNW1 IL37 IL22RA2 IL16 CXCL14 IL18R1 IL23R IL20RA HLA-DQB2 TNFAIP1 IL33 CXCR5 IFIT2 TNFSF13 IFNA21 IL4I1 IFITM3 IFNA8 ITGA2 BMPER TIPE3 CCL26 TNFAIP3 CD44 HLA-F TNFRSF19 CCL25 IL2RB BMP1 IL7R IL34 TLR2 TNFRSF11B IFNA16 IL36B ICAM1 IL25 IFNAR2 TNFSF8 CCL4L1 IFNGR2 BMP8A TNFRSF1A CXCL13 IL27 STAT1 EPOR IFNA17 ANXA1 CCL2 IRF1 IFNA1 IL1RAP IL2RG BMP8B CSF1R IL9 TNFRSF25 IFIT1 IFNL1 IL10 IFNA14 CCL4 CD1E BMP2K IFNA13 HLA-A OAS3 IL17REL IFNAR1 IFNA2 IFNGR1 IL5RA CXCL12 TNFRSF1B HLA-DOB CXCR1 IL32 IL9R CCL23 TGFA LGMN IL17F IL31RA IL17D CXCL9 CCND1 TGFBR2 CCL18 IL3 CCR4 IFNG CXCR6 SCARB1 IL17RB TNFSF11 IL1RAPL2 AIM2 IL11RA CXCL17 HLA-DRB5 IL3RA CXCR3 IFNA4 IL13RA1 MX2 CXCL6 IL1A TNFRSF17 CD1A CCL21 IL15RA IL31 TGFBRAP1 TNFRSF6B IL1RN REL TGFBR3 IL17RA IL17C HLA-DRB1 XCL2 ILF2 CD8B TNFRSF13B TGFB3 IL11 CCL3L3 CXCL11 IFNL3 IL18BP IL13 BMPR1A BMP10 CD19

Column: 41420_2022_831_MOESM26_ESM.xlsx-Sheet1-Supplementary_table1-M1_and_M2_signatures
Caption: Supplementary table1-M1 and M2 signatures
Genes (64): IL1A MMP14 CCL24 CCL17 CD86 MMP9 KYNU FASLG IL4R CD80 ARG1 WNT7B CCL5 IRF4 TNFSF12 FCGR1A CCL22 CTSA IL1B VTCN1 CTSD IL1RN CCL13 CSF1R LYVE1 IL1R2 TNFSF8 TNF CCL4 CXCL10 CD163 MSR1 FCER2 CTSB TGFB2 MRC1 VEGFD CXCL11 TGFB3 PDCD1LG2 CCL18 VEGFB TGFB1 CXCL9 CLEC7A CD40 CD14 CD68 IRF1 ARG2 IL10 IDO1 FN1 PTPRC CD200R1 CCR7 IL6 CCL20 CD276 MARCO MMP19 EGF VEGFA CD274
